Source: Rummagene, which extracts columns of genes from supplementary tables. Genes are given as human symbols even where the study used another organism, and not in the table's order.

Genes (2444): AACS, AAR2, AATF, ABCA1, ABCB4, ABCC10, ABCD4, ABCF3, ABHD3, ABLIM1, ABTB1, ACACA, ACAD10, ACAD11, ACAT1, ACCS, ACD, ACLY, ACO2, ACSL1, ACSL3, ACSL4, ACSL5, ACSM3, ACSS1, ACTR1B, ACTR3, ACYP2, ADAM10, ADAM17, ADAM19, ADAM28, ADARB1, ADAT1, ADCY3, ADCY7, ADGRE2, ADGRE5, ADH5, ADIPOR1, ADIPOR2, ADK, ADNP, ADPGK, ADPRS, ADRM1, AEBP2, AFDN, AFF1, AFF3, AFF4, AFG3L2, AGAP4, AGBL2, AGFG1, AGO1, AGO3, AGPAT5, AHCTF1, AHCYL1, AHI1, AHSA1, AK6, AK9, AKAP10, AKAP13, AKAP6, AKAP9, AKNA, ALDH9A1, ALG11, ALG8, ALG9, ALPK1, ALS2, AMBRA1, AMPD2, AMPD3, ANAPC4, ANAPC7, ANGEL1, ANKAR, ANKFY1, ANKH, ANKLE2, ANKRA2, ANKRD11, ANKRD13A, ANKRD13C, ANKRD13D, ANKRD27, ANKRD28, ANKRD36, ANKRD36C, ANKRD40, ANKRD42, ANKRD44, ANKRD52, ANKRD54, ANKRD6, ANKZF1, ANP32A, ANXA5, AOPEP, AP1B1, AP2A1, AP2A2, AP3M1, AP3M2, AP3S2, AP4B1, AP4M1, AP4S1, AP5M1, APBA3, APBB1, APBB1IP, APBB3, APC, APH1B, APOL2, APOL3, APPL1, APPL2, ARAP1, ARAP2, ARB2A, ARF5, ARFGAP3, ARFGEF1, ARFGEF2, ARHGAP12, ARHGAP15, ARHGAP17, ARHGAP25, ARHGAP32, ARHGAP5, ARHGEF1, ARHGEF12, ARID1B, ARID3B, ARID4A, ARIH2, ARL13B, ARL17B, ARL5A, ARNT, ARPC2, ARPC4-TTLL3, ARRDC2, ARRDC4, ARSG, ASAP3, ASB3, ASB8, ASCC1, ASH2L, ASMTL, ASTN2, ATAD1, ATAD2, ATAD3A, ATAD3B, ATG10, ATG2A, ATG3, ATG4B, ATG7, ATL2, ATL3, ATMIN, ATP10D, ATP11A, ATP11B, ATP11C, ATP13A1, ATP13A3, ATP1A1, ATP1B3, ATP2A2, ATP2B1, ATP6AP2, ATP6V0A1, ATP6V0A2, ATP6V0B, ATP6V0E1, ATP6V1A, ATP6V1B2, ATP6V1C1, ATP6V1H, ATP8A1, ATR, ATRX, ATXN2, ATXN2L, ATXN7, AUH, AUTS2, B4GALT1, B4GALT4, B9D2, BABAM2, BACH1, BACH2, BAK1, BAP1, BAZ1A, BAZ1B, BAZ2A, BBIP1, BBS4, BBX, BCAS2, BCAS3, BCL11A, BCL2L1, BCL3, BDP1, BET1, BIN1, BIRC6, BLMH, BLTP1, BLTP2, BLZF1, BMAL1, BMP2K, BNIP2, BNIP3L, BORCS5, BPTF, BRAF, BRAP, BRCA1, BRD1, BRD10, BRD4, BRD7, BRK1, BRWD1, BRWD3, BSDC1, BTAF1, BTBD10, BTBD7, BUB3, C11orf21, C12orf42, C15orf40, C1GALT1, C1S, C22orf39, C2CD3, C2CD5, C3orf38, C5orf24, C6orf62, C8orf76, CA2, CAAP1, CAB39, CABIN1, CALCOCO2, CAMK1D, CAMKMT, CAMLG, CANX, CAPN1, CAPN15, CAPN7, CAPRIN1, CAPZA1, CAPZA2, CARD19, CARF, CASD1, CASK, CASP10, CASP2, CASP8, CATSPERG, CBLB, CBR4, CC2D1B, CCAR2, CCDC122, CCDC125, CCDC126, CCDC137, CCDC138, CCDC141, CCDC174, CCDC18, CCDC191, CCDC28A, CCDC57, CCDC66, CCDC7, CCDC77, CCDC91, CCDC93, CCL28, CCP110, CCPG1, CCR7, CCSER1, CCT2, CCT4, CCT7, CCZ1, CD180, CD2AP, CD40, CD44, CD53, CD55, CD6, CD72, CD83, CDC16, CDC37L1, CDC42BPB, CDC42SE2, CDC5L, CDCA7L, CDK12, CDK14, CDK16, CDK17, CDK19, CDKL1, CDS2, CDYL, CEACAM21, CEBPG, CELF1, CELF2, CENATAC, CEP120, CEP152, CEP164, CEP192, CEP250, CEP290, CEP295, CEP350, CEP43, CEP44, CEP57, CEP68, CEP83, CEP89, CEPT1, CERS2, CERS4, CES2, CFAP210, CFAP69, CFDP1, CGRRF1, CHCHD3, CHD1, CHD1L, CHD2, CHD3, CHD4, CHD6, CHD7, CHD9, CHEK1, CHFR, CHKA, CHMP7, CHPF2, CHST11, CHSY1, CHUK, CIC, CKAP5, CLASP2, CLCN3, CLCN4, CLCN6, CLEC16A, CLEC17A, CLK2, CLK3, CLN5, CLN8, CLPTM1, CLTC, CMC2, CMSS1, CMTM7, CMTR1, CMTR2, CNDP1, CNDP2, CNOT11, CNOT9, CNPPD1, CNPY3, CNTRL, CNTROB, COA1, COA5, COASY, COG1, COG3, COL19A1, COLGALT1, COMMD1, COMMD10, COMMD9, COPA, COPB2, COPS7B, COPS8, COQ6, CORO1C, COX18, COXFA4, CPD, CPEB4, CPQ, CPSF2, CPSF3, CPSF4, CPSF6, CPSF7, CR2, CRBN, CREBRF, CREBZF, CRELD2, CRNKL1, CROCC, CRTAP, CRY1, CRYBG1, CSAD, CSDE1, CSE1L, CSGALNACT1, CSNK1G1, CSNK2A1, CSPP1, CTBS, CTC1, CTCF, CTDNEP1, CTNNB1, CTNND1, CTR9, CTSH, CUL1, CUL4A, CUL9, CWF19L1, CXorf38, CXorf65, CYB5R1, CYB5R3, CYB5R4, CYP2R1, CYP51A1, CYSTM1, DAPP1, DBF4, DCAF1, DCAF16, DCAF4, DCAF6, DCP2, DDB1, DDB2, DDHD1, DDHD2, DDI2, DDOST, DDX10, DDX20, DDX21, DDX23, DDX31, DDX46, DDX50, DDX51, DDX52, DDX55, DDX59, DDX60L, DEAF1, DEDD, DENND11, DENND1B, DENND1C, DENND2D, DENND4A, DENND4B, DENND4C, DENND5B, DENND6A, DEPDC5, DERL1, DESI2, DGCR2, DGCR6, DGKD, DHRS1, DHRS12, DHX30, DHX36, DHX37, DHX38, DHX40, DIABLO, DICER1, DIP2A, DIP2B, DIS3L2, DLG1, DLST, DNA2, DNAH1, DNAJA1, DNAJA2, DNAJB11, DNAJB14, DNAJC1, DNAJC10, DNAJC11, DNAJC13, DNAJC18, DNAJC2, DNAJC21, DNAJC27, DNAJC8, DNHD1, DNMBP, DNMT1, DNTTIP1, DOCK10, DOCK11, DOCK7, DPEP2, DPH7, DPY19L1, DPY19L3, DRAM2, DRC9, DSE, DUS3L, DVL3, DXO, DYNC1I2, E2F4, E2F5, EBF1, ECD, ECHDC2, EDEM1, EDEM2, EDRF1, EEIG1, EFCAB14, EFR3A, EFTUD2, EHMT1, EI24, EIF2AK1, EIF2AK3, EIF2B5, EIF2S2, EIF3A, EIF3C, EIF3CL, EIF3D, EIF3I, EIF3M, EIF4ENIF1, EIF4G3, EIF5B, EIF6, ELF2, ELK3, ELK4, ELL2, ELL3, ELMO1, ELMO2, ELMOD3, ELOA, ELOVL1, ELOVL5, ELP2, ELP6, EMC1, EMC4, EMC8, EML4, EMSY, ENGASE, ENKD1, ENSA, ENTPD4, EPB41, EPB41L4A, EPB41L5, EPC1, EPC2, EPG5, EPM2A, EPM2AIP1, EPN2, EPS15, EPS15L1, EPSTI1, ERAP1, ERAP2, ERC1, ERCC6, ERCC6L2, ERI2, ERICH1, ERLIN2, ESAM, ESCO1, ESS2, ESYT1, ETF1, ETFDH, ETS1, ETV3, ETV6, EVI5, EXOC1, EXOC2, EXOC6, EXOSC10, EXOSC2, EXOSC7, EXT2, EXTL3, EZH2, F11R, FAABTP, FAF2, FAM111A, FAM120A, FAM135A, FAM162A, FAM168B, FAM169A, FAM177A1, FAM193A, FAM228B, FAM3C, FAM53C, FAM91A1, FANCG, FARS2, FASTK, FASTKD4, FBXL17, FBXL3, FBXL5, FBXO15, FBXO21, FBXO22, FBXO25, FBXO31, FBXO33, FBXO34, FBXO38, FBXO4, FBXO42, FBXO8, FBXO9, FBXW11, FCHSD1, FCRL1, FCRL2, FEM1C, FER, FGD2, FGD3, FGR, FHIP1B, FHIP2A, FHIP2B, FIG4, FIGNL1, FKBP4, FMNL3, FMR1, FNDC3A, FNDC3B, FOXJ3, FOXK2, FOXP1, FOXP4, FOXRED1, FRA10AC1, FRYL, FUBP3, FUT8, FXR1, FYN, G2E3, G3BP2, G6PD, GAB1, GAB3, GAK, GALC, GALK2, GALNT10, GALNT3, GALNT6, GANC, GAPT, GARRE1, GAS7, GATAD1, GBA2, GBF1, GBP2, GBP3, GCC2, GCH1, GCN1, GCNT2, GDAP2, GDPGP1, GEMIN2, GEMIN4, GEMIN7, GEN1, GET1, GFER, GFM1, GFM2, GGA2, GGCX, GGNBP2, GHITM, GIGYF1, GINM1, GLB1, GLCCI1, GLRX3, GLS, GLYR1, GMPPB, GNA13, GNB4, GNB5, GNG7, GNL1, GNL3, GNL3L, GNPAT, GNPTAB, GOLGA3, GON4L, GOSR1, GPANK1, GPAT4, GPATCH3, GPATCH4, GPATCH8, GPCPD1, GPHRA, GPR132, GPR137, GRAMD1A, GRAPL, GRHPR, GRK3, GRK5, GRK6, GSAP, GSE1, GSK3B, GTF2I, GTF2IRD2, GTF2IRD2B, GTF3C2, GTF3C3, GTPBP6, GYG1, GZF1, H2AC6, H2AZ2, H2BC15, H4C16, H4C8, HACD2, HACD3, HACL2, HAPSTR1, HARBI1, HAT1, HBP1, HCCS, HCFC1, HCFC2, HDAC1, HDAC2, HDAC4, HDAC5, HDAC7, HDAC8, HEATR1, HEATR6, HECTD4, HELQ, HELZ, HERC1, HERC2, HERC3, HERC4, HFE, HGSNAT, HIBCH, HINFP, HINT3, HIPK1, HIRA, HIVEP2, HK1, HMBOX1, HMGCL, HMGCS1, HMGXB4, HNRNPA2B1, HNRNPD, HNRNPF, HNRNPH3, HNRNPL, HNRNPR, HOOK3, HPS4, HPS5, HSD17B4, HSP90B1, HSPA4, HSPA9, HSPBAP1, HSPH1, HTT, HUS1, HUWE1, HYCC1, HYCC2, HYOU1, IARS1, IBTK, ICE2, IDS, IFI35, IFNAR1, IFNLR1, IFRD2, IFT122, IFT43, IFT52, IFT74, IFT81, IFT88, IGBP1, IGF1R, IGF2R, IGFLR1, IK, IKZF1, IKZF2, IKZF5, IL1RAP, IL21R, IL4R, IL6ST, ILF2, ILKAP, IMMP1L, IMMP2L, INIP, INO80B, INPP5A, INPP5B, INPP5D, INPP5F, INPP5K, INPPL1, INSIG1, INTS2, INTS3, INTS4, INVS, IP6K1, IP6K2, IPO11, IPO5, IPO7, IPO8, IQCB1, IQSEC1, IRAG2, IRF4, IRF8, IRGQ, ITGB1, ITPA, ITPKB, ITPR2, ITPR3, ITSN2, IWS1, JADE2, JAK1, JAK2, JMJD1C, JMJD6, JPT1, JTB, KANSL1L, KANSL3, KARS1, KAT2B, KAT7, KATNA1, KATNAL1, KATNBL1, KATNIP, KCNG1, KCNQ1, KCTD20, KDM1A, KDM3A, KDM3B, KDM4C, KDM5A, KDM5B, KDM5C, KDM7A, KHDRBS2, KIAA0232, KIAA0319L, KIAA0753, KIDINS220, KIF13B, KIF18A, KIF27, KIF2A, KIF5B, KIF9, KIN, KLC2, KLF12, KLF3, KLHL18, KLHL2, KLHL20, KLHL22, KLHL28, KLHL3, KMT2B, KMT2C, KMT2D, KMT5B, KPNA1, KPNA6, KPNB1, KRABD4, KRABD5, KRAS, KXD1, KYNU, L3HYPDH, L3MBTL1, L3MBTL2, L3MBTL3, L3MBTL4, LACTB, LAMC1, LAMTOR3, LANCL1, LANCL2, LAP3, LAPTM5, LARP1, LARP4B, LARS1, LARS2, LAS1L, LATS1, LBR, LCOR, LDLR, LDLRAD4, LEMD2, LEMD3, LGMN, LIG3, LIMS1, LINS1, LMBR1, LMBR1L, LMBRD1, LNPEP, LOC102724594, LONP1, LONRF1, LPGAT1, LPIN1, LPIN2, LPP, LPXN, LRBA, LRIG2, LRPPRC, LRRC23, LRRC37A3, LRRC37B, LRRC41, LRRC57, LRRC8A, LRRFIP1, LRRFIP2, LRRK1, LRRK2, LRWD1, LSG1, LSS, LTN1, LTV1, LUC7L2, LYN, LYPLA2, LYSMD3, LYSMD4, LYST, MAD1L1, MADD, MAF1, MAGED2, MAIP1, MAK, MAK16, MALT1, MAN1B1, MAN2A1, MANBA, MAP2K1, MAP2K5, MAP3K1, MAP3K10, MAP3K12, MAP3K4, MAP3K5, MAP3K8, MAP4, MAP4K3, MAP4K4, MAP4K5, MAP9, MAPK1, MAPK14, MAPK1IP1L, MAPK8, MAPK8IP1, MAPK8IP3, MAPK9, MAPKAPK5, MAPKBP1, MAPRE3, MARCHF3, MARCHF6, MARF1, MARK2, MARK3, MARK4, MAST2, MAST3, MASTL, MATCAP2, MAU2, MBD5, MBD6, MBTD1, MBTPS1, MCFD2, MCM9, MCPH1, MCTP2, MDC1, MDFIC, MDH1, MDN1, MED12, MED13L, MED16, MED21, MED23, MED25, MED27, MED30, MED4, MEF2A, MEI1, METAP1, METAP2, METTL17, METTL22, METTL25, METTL2B, MEX3C, MFSD1, MFSD6, MGAT1, MIA3, MICAL3, MICALL1, MICOS10, MICU2, MIDEAS, MIDN, MIF4GD, MIGA1, MIOS, MIS18BP1, MKNK1, MLH1, MLLT10, MLXIP, MMAB, MMADHC, MMP17, MMS19, MNAT1, MOB2, MOGS, MORC4, MORF4L1, MOSPD2, MOV10, MPC1, MPC2, MPHOSPH8, MPHOSPH9, MPP7, MPPE1, MRE11, MRPL21, MRPL32, MRPL38, MRPL39, MRPL47, MRPL52, MRPL9, MRPS12, MRPS27, MRPS28, MSTO1, MTA3, MTAP, MTCH1, MTCH2, MTDH, MTERF3, MTERF4, MTF2, MTIF2, MTIF3, MTMR10, MTMR14, MTMR3, MTMR6, MTMR9, MTOR, MTR, MTRES1, MTRR, MUS81, MUTYH, MX1, MX2, MYBBP1A, MYBL2, MYCBP2, MYLIP, MYO15B, MYO18A, MYO19, MYO1E, MYO5A, MYSM1, N4BP2L2, NAA25, NAA30, NAA35, NAA40, NADSYN1, NAF1, NAP1L4, NAPB, NAPG, NARS1, NAT10, NBAS, NBEAL2, NBN, NBPF1, NBPF11, NBPF15, NBPF20, NBPF26, NBPF3, NBPF9, NBR1, NCBP1, NCOA1, NCOA2, NCOA3, NCOA5, NCSTN, NDFIP1, NDRG2, NDUFAF5, NDUFS2, NDUFS4, NDUFS6, NDUFV2, NEDD1, NEK1, NEK7, NELFCD, NEMF, NEU1, NEU3, NF1, NFKB1, NFKBID, NFX1, NGLY1, NIBAN3, NIFK, NIN, NIPA2, NIPBL, NISCH, NIT1, NIT2, NKAP, NKTR, NMI, NMNAT3, NNT, NOC3L, NOD1, NOL10, NOL11, NOL12, NOL6, NOL8, NOL9, NOLC1, NOM1, NOP56, NOP9, NOSIP, NOTCH2, NPAT, NPC1, NPLOC4, NPTN, NR1D2, NR2C1, NR2C2, NR3C2, NR4A2, NRDC, NRF1, NRROS, NSMAF, NSMCE4A, NSUN3, NSUN6, NT5C, NT5C2, NT5C3B, NUAK2, NUCB2, NUCKS1, NUCLEOLIN, NUDCD3, NUP107, NUP133, NUP153, NUP155, NUP160, NUP188, NUP210, NUP43, NUP50, NUP58, NUP85, NUP88, NUP98, NXPE3, ODF2L, OGFRL1, OPA1, OPN3, OPTN, ORC2, ORC4, OSBPL2, OSBPL3, OSBPL8, OSER1, OSGEP, OTUD4, OXCT1, OXR1, OXSR1, P2RX1, P2RY10, P2RY14, P3H1, P4HA1, PABPC1L, PACRGL, PACS1, PACSIN2, PAFAH1B1, PAK1, PANK2, PANK4, PAPOLG, PARG, PARP14, PARP2, PARP4, PARP6, PARP8, PATL1, PATL2, PAWR, PAXX, PBX3, PBXIP1, PCBD2, PCCA, PCDH9, PCGF5, PCID2, PCIF1, PCNT, PCNX1, PCNX2, PCNX3, PCYT1A, PDAP1, PDE4D, PDE7A, PDE8A, PDHA1, PDIA6, PDK1, PDP1, PDS5B, PDXDC1, PDXK, PDZD8, PEAK1, PECAM1, PEF1, PER2, PEX14, PEX2, PEX26, PFAS, PFKFB2, PFKM, PFKP, PGAM5, PGAP2, PGGT1B, PGM3, PGS1, PHACTR4, PHC1, PHC3, PHF11, PHF14, PHF19, PHF20L1, PHF3, PHF7, PHIP, PHKA2, PHKB, PHKG1, PHLDB2, PHLPP2, PHTF1, PHYKPL, PIAS1, PIAS2, PIBF1, PICK1, PIDD1, PIGB, PIGC, PIGL, PIK3AP1, PIK3C2A, PIK3CA, PIK3CD, PIK3CG, PIK3R1, PIKFYVE, PIM2, PIP5K1B, PITPNA, PITPNB, PITRM1, PKHD1L1, PKNOX1, PLA2G15, PLA2G4C, PLAA, PLAGL1, PLCG1, PLCG2, PLCL2, PLD2, PLEKHA2, PLEKHG1, PLEKHM1, PLK2, PLXNA3, PLXNC1, PML, PMS2, PNOC, PNPLA2, PNPLA6, PNPLA8, POC1B, POFUT2, POFUT4, POGLUT1, POGZ, POLA2, POLB, POLDIP3, POLG, POLG2, POLK, POLR1B, POLR1E, POLR2A, POLR2B, POLR3F, POM121, POM121C, POMGNT1, POMT1, POMT2, POU2F1, POU6F1, PPARA, PPARD, PPFIBP2, PPIA, PPIF, PPIL3, PPIL4, PPIP5K1, PPM1D, PPM1K, PPOX, PPP1R12A, PPP1R12B, PPP1R8, PPP2R1B, PPP2R2A, PPP2R3C, PPP2R5A, PPP2R5B, PPP2R5C, PPP3CA, PPP4R2, PPP4R3B, PPP6C, PPP6R2, PPRC1, PPTC7, PQBP1, PRC1, PRDM4, PRDM8, PRDX1, PREX1, PRH1, PRIM2, PRKAB1, PRKAG1, PRKAG2, PRKCD, PRKCE, PRKD3, PRKDC, PRKRA, PRKRIP1, PRKX, PRMT2, PRMT3, PRMT7, PROSER1, PROSER3, PRPF38B, PRPF40A, PRPF6, PRPS1, PRPSAP2, PRR14L, PRRC2A, PRRC2B, PSEN1, PSIP1, PSKH1, PSMA1, PSMA5, PSMB4, PSMB5, PSMB9, PSMC3, PSMC6, PSMD1, PSMD12, PSMD14, PSMD2, PSMD4, PSMD6, PSME4, PSMF1, PSPC1, PTAR1, PTCD3, PTEN, PTK2B, PTMA, PTOV1, PTPA, PTPN12, PTPN23, PTPN7, PTPRC, PTPRK, PTPRO, PUM1, PUM2, PUS1, PWWP2A, PWWP2B, PXK, PYGM, QSOX2, R3HCC1L, RAB10, RAB11FIP3, RAB12, RAB21, RAB22A, RAB2B, RAB30, RAB31, RAB34, RAB3GAP2, RAB43, RAB8B, RABEP1, RABGEF1, RABGGTB, RAD17, RAD23A, RAD51C, RAD54L2, RAF1, RALA, RALB, RALGAPA1, RALGAPA2, RALGDS, RALGPS2, RANBP10, RANBP2, RANGAP1, RANGRF, RAPGEF5, RARS2, RASA3, RASGRP1, RASGRP3, RASSF2, RBBP5, RBBP7, RBL2, RBM10, RBM12B, RBM14-RBM4, RBM25, RBM26, RBM34, RBM4, RBM48, RBM5, RBM6, RBSN, RBX1, RC3H1, RCBTB1, RCC1L, RCOR1, RCOR3, RCSD1, RDH13, REC8, RECQL, RECQL5, REL, RELA, RELB, RELT, REPS1, RESF1, REST, REV3L, REXO1, REXO2, RFC1, RFK, RFTN1, RFWD3, RFX2, RFX3, RFX5, RGCC, RHOBTB2, RIC1, RIC3, RICTOR, RIF1, RIMKLB, RIN3, RINT1, RIOK2, RIOX2, RIPK1, RIPOR2, RLF, RNASEH1, RNASEH2B, RNF10, RNF111, RNF14, RNF145, RNF149, RNF167, RNF181, RNF19A, RNF213, RNF216, RNF34, RNF38, RNGTT, RNPC3, RPA2, RPAP2, RPAP3, RPE, RPGR, RPL7L1, RPN1, RPP30, RPP38, RPRD1B, RPS6KA5, RPS6KB1, RPS6KB2, RRAS2, RRM1, RRN3, RRP1, RRP12, RSAD1, RSBN1L, RSF1, RTCA, RTCB, RTF1, RTTN, RUBCNL, RUFY2, RUNX3, RXRB, RYK, S100PBP, SAAL1, SACM1L, SAMD12, SAMD4A, SAMD4B, SAMHD1, SART3, SAT2, SAV1, SBF2, SCAF1, SCAF11, SCAMP1, SCAMP3, SCAP, SCARB2, SCFD1, SCFD2, SCML1, SCML4, SCN3A, SCO1, SCRN1, SCRN3, SCYL2, SDAD1, SDCCAG8, SEC14L1, SEC16A, SEC22A, SEC23A, SEC24C, SEC24D, SEC61B, SECISBP2, SEH1L, SEL1L, SEL1L3, SELENOI, SELENOO, SEMA4B, SEMA4D, SENP2, SENP7, SEPHS1, SEPSECS, SERINC3, SERPINB9, SESTD1, SETBP1, SETD2, SETD5, SETD7, SETDB2, SF3A1, SF3B3, SFMBT1, SFSWAP, SFT2D1, SFT2D2, SGPL1, SH2D3A, SH3BP5, SH3GLB1, SHC1, SHOC2, SIDT1, SIK3, SIKE1, SIMC1, SIN3A, SIPA1, SIPA1L1, SIRAL2, SKAP2, SKIC2, SLAMF1, SLC11A2, SLC12A6, SLC16A3, SLC18B1, SLC20A1, SLC20A2, SLC23A2, SLC25A12, SLC25A13, SLC25A14, SLC25A32, SLC25A39, SLC25A42, SLC25A46, SLC26A11, SLC2A6, SLC2A8, SLC30A4, SLC30A5, SLC35D4, SLC36A4, SLC37A1, SLC37A3, SLC38A11, SLC38A9, SLC39A10, SLC39A11, SLC44A2, SLC49A4, SLC4A2, SLC5A6, SLC68A1, SLC6A6, SLC75A1, SLC7A6, SLC8B1, SLC9A7, SLC9A8, SLC9A9, SLC9D1, SLCO5A1, SLF1, SLF2, SLK, SLMAP, SMAD3, SMAD5, SMAP2, SMARCA5, SMARCAD1, SMARCAL1, SMARCB1, SMARCC1, SMARCD1, SMC1A, SMC4, SMC5, SMC6, SMCHD1, SMG5, SMG6, SMG7, SMG9, SMIM12, SMIM14, SMNDC1, SMPD2, SMPD4, SMU1, SMURF1, SMYD3, SMYD5, SNRNP35, SNRPB, SNW1, SNX10, SNX14, SNX16, SNX19, SNX3, SNX4, SNX9, SOAT1, SORL1, SOS1, SOS2, SP110, SP140, SP2, SP3, SP4, SPAG1, SPART, SPCS1, SPG11, SPG7, SPOPL, SPPL3, SPRING1, SPTLC1, SQLE, SRBD1, SREBF2, SREK1, SRGAP2, SRP68, SRPK1, SRPK2, SRPRB, SRRD, SRSF1, SRSF10, SRSF4, SSB, SSBP2, SSH2, ST3GAL1, ST3GAL2, ST6GALNAC3, ST7L, STAM2, STAP1, STARD4, STARD7, STAT1, STAT2, STAT5A, STEAP1B, STK11, STK11IP, STK24, STK26, STK3, STK35, STK38, STK38L, STK4, STMN3, STRIP1, STRN, STRN3, STRN4, STT3A, STT3B, STX12, STX17, STX18, STX7, STXBP5, SUCLA2, SUCLG1, SUCO, SUDS3, SUN1, SUPT5H, SUPT6H, SUPV3L1, SURF6, SUZ12, SWT1, SYN3, SYNE2, SYNE3, SYNGAP1, SYNRG, SZT2, TAB2, TACC3, TAF11, TAF15, TAF2, TAF4B, TAF5L, TAF6, TAMALIN, TAMM41, TANK, TAOK1, TAP1, TAPT1, TARBP1, TARS1, TARS3, TASOR, TASOR2, TASP1, TATDN3, TBC1D1, TBC1D14, TBC1D32, TBC1D9, TBL1XR1, TC2N, TCAF2, TCEA1, TCEANC, TCERG1, TCF20, TCF25, TCP1, TCP11L1, TCTN1, TCTN3, TDP1, TDRD3, TDRD7, TECPR1, TEP1, TERF1, TESK2, TET2, TET3, TEX264, TEX35, TFEB, TFRC, TGFBRAP1, THAP2, THOC1, THOC3, THRAP3, THUMPD2, THUMPD3, TIAM2, TIMM17B, TIMM23B, TIMM44, TIMM50, TIMMDC1, TJAP1, TLE4, TLK1, TLR1, TM2D1, TM2D3, TM7SF3, TM9SF1, TM9SF2, TM9SF3, TM9SF4, TMC8, TMCC1, TMCO6, TMEM117, TMEM126B, TMEM131, TMEM131L, TMEM138, TMEM156, TMEM161B, TMEM165, TMEM167B, TMEM168, TMEM182, TMEM183A, TMEM209, TMEM231, TMEM260, TMEM33, TMEM39A, TMEM41A, TMEM59, TMEM62, TMEM63A, TMEM63B, TMEM67, TMEM68, TMEM71, TMEM87B, TMLHE, TMUB2, TMX1, TMX3, TNKS2, TNNT3, TNPO1, TNPO3, TNRC18, TNRC6A, TNRC6B, TNRC6C, TNS3, TOE1, TOGARAM1, TOMM34, TOP1, TOP2B, TOP3A, TOPBP1, TOR3A, TP53BP1, TP53BP2, TPCN1, TPCN2, TPK1, TPP1, TPP2, TPST1, TRABD2A, TRADD, TRAF2, TRAF5, TRAK1, TRAK2, TRANK1, TRAPPC10, TRAPPC11, TRAPPC4, TRAPPC8, TRAPPC9, TRIB2, TRIM21, TRIM25, TRIM26, TRIM33, TRIM37, TRIM38, TRIM4, TRIM44, TRIM52, TRIO, TRIP11, TRMT10B, TRMT11, TRMT2A, TRMT61B, TRPM7, TRPV2, TSC1, TSEN15, TSEN2, TSLIG1, TSLIG3A, TSNARE1, TSNAX, TSPAN13, TSPOAP1, TSPYL2, TSR1, TSR2, TSTD2, TTC12, TTC13, TTC17, TTC21A, TTC21B, TTC39C, TTC7A, TTF1, TTN, TUBA4A, TUBD1, TUBE1, TUBGCP2, TUBGCP3, TUBGCP6, TULP4, TXLNG, TXNDC11, TXNDC15, TXNDC5, TYW5, UBA1, UBA2, UBA3, UBA5, UBA6, UBA7, UBAC2, UBALD1, UBAP2L, UBE2E2, UBE2F, UBE2G1, UBE2L3, UBE2O, UBE2Q1, UBE2Q2, UBE2V1, UBE3B, UBE3C, UBE4B, UBFD1, UBIAD1, UBOX5, UBR2, UBR3, UBR4, UBR5, UBXN4, UCKL1, UCP2, UFC1, UFM1, UFSP2, UGGT1, UGT8, UHMK1, UHRF2, UIMC1, ULK4, UMAD1, UNK, UNKL, UPF2, UQCRC1, URGCP, USF1, USP1, USP11, USP12, USP20, USP21, USP22, USP24, USP25, USP28, USP30, USP32, USP33, USP36, USP37, USP38, USP4, USP40, USP47, USP48, USP53, USP6NL, USP7, USP8, USP9X, USPL1, UTP15, UTP18, UTP6, VAPB, VARS2, VASP, VAV2, VCL, VDAC3, VHL, VMA12, VPS11, VPS13C, VPS13D, VPS16, VPS33B, VPS36, VPS37B, VPS39, VPS41, VPS4B, VPS50, VPS8, VRK2, VTA1, WARS2, WASHC2C, WASHC4, WASHC5, WBP11, WDFY2, WDFY4, WDPCP, WDR13, WDR19, WDR20, WDR26, WDR27, WDR33, WDR36, WDR37, WDR44, WDR59, WDR70, WDR74, WDR75, WDR77, WDR91, WDTC1, WHAMM, WHRN, WIPF1, WIPF2, WIPI1, WRN, WRNIP1, WSB1, WWOX, WWP1, XPC, XPNPEP1, XPNPEP3, XPO1, XPO4, XPO6, XPO7, XPR1, XRN1, XRN2, XRRA1, YARS1, YIPF4, YKT6, YOD1, YPEL3, YPEL5, YRDC, YTHDC1, YTHDC2, YTHDF3, ZBED5, ZBTB1, ZBTB18, ZBTB2, ZBTB20, ZBTB24, ZBTB25, ZBTB40, ZBTB43, ZBTB48, ZC3H11A, ZC3H12A, ZC3H18, ZC3H4, ZC3H7B, ZC3HAV1, ZCCHC10, ZCCHC4, ZCCHC7, ZCCHC8, ZDBF2, ZDHHC21, ZDHHC23, ZDHHC4, ZDHHC5, ZDHHC6, ZEB2, ZFAND4, ZFP30, ZFP90, ZFYVE1, ZFYVE26, ZFYVE27, ZGRF1, ZHX2, ZKSCAN1, ZMPSTE24, ZMYM2, ZMYM5, ZMYND8, ZNF100, ZNF101, ZNF106, ZNF107, ZNF121, ZNF14, ZNF140, ZNF141, ZNF146, ZNF180, ZNF227, ZNF236, ZNF250, ZNF251, ZNF254, ZNF257, ZNF26, ZNF263, ZNF266, ZNF273, ZNF274, ZNF292, ZNF3, ZNF32, ZNF329, ZNF333, ZNF335, ZNF337, ZNF345, ZNF346, ZNF347, ZNF350, ZNF397, ZNF418, ZNF426, ZNF429, ZNF43, ZNF430, ZNF432, ZNF439, ZNF44, ZNF45, ZNF460, ZNF473, ZNF484, ZNF486, ZNF487, ZNF493, ZNF512, ZNF516, ZNF518A, ZNF518B, ZNF519, ZNF525, ZNF528, ZNF532, ZNF546, ZNF561, ZNF567, ZNF568, ZNF570, ZNF586, ZNF587, ZNF592, ZNF600, ZNF606, ZNF611, ZNF615, ZNF622, ZNF641, ZNF655, ZNF664, ZNF667, ZNF675, ZNF680, ZNF7, ZNF708, ZNF714, ZNF721, ZNF736, ZNF737, ZNF740, ZNF746, ZNF75A, ZNF776, ZNF783, ZNF787, ZNF800, ZNF808, ZNF821, ZNF84, ZNF85, ZNFX1, ZNG1A, ZNG1E, ZNRF2, ZRANB1, ZRSR2, ZSCAN2, ZSCAN25, ZSWIM8, ZZEF1
Column: Table_2.xlsx-bNBC_C-gene_name
Caption: that of that gene’s highest-depth annotated splice junction were selected for further analysis ( **Supplemental Table 2**)  Unannotated splice junctions detected in B cell subset RNA-Seq samples  Click here for additional data file

Genes (911): ABCA7, ABCB10, ABCB4, ABCC10, ABCD4, ABHD12, ACACB, ACBD4, ACCS, ACSL4, ACSM3, ACTR1B, ACTR3B, ACTR3C, ACTR5, ACYP2, ADA2, ADAM28, ADAM32, ADAMTS6, ADAT2, ADCK1, ADCY3, ADCY7, ADIPOR2, ADPRS, AFF3, AFG1L, AFG2A, AFG2B, AGAP4, AGBL3, AGO2, AKAP11, ALG11, ALG14, ALG9, ALS2, AMMECR1L, AMZ2, ANGEL2, ANKRD13C, ANKRD16, ANKRD23, ANKRD26, ANKRD36, ANKRD36C, ANKRD37, ANKRD6, ANO9, AOAH, AOPEP, AP1S3, AP3S2, AP4B1, APOL2, ARB2A, ARFGAP3, ARFGEF2, ARFIP1, ARHGAP32, ARHGEF12, ARL17A, ARL4C, ARMCX4, ARMCX5-GPRASP2, ARRDC5, ASB1, ASH2L, ASPH, ASTE1, ATAD1, ATAD3B, ATG16L1, ATP11A, ATP7A, ATXN7, AUH, AUTS2, B3GALNT2, BACH1, BACH2, BAK1, BBS9, BCLAF3, BDP1, BICRAL, BIN1, BIRC6, BLTP1, BMAL1, BORA, BPHL, BRAF, BRCA1, BRD8, BRIP1, C11orf21, C19orf12, C1GALT1, C1QTNF6, C1S, C1orf159, C2CD2, C4orf33, C5, C5orf63, C9orf85, CA13, CA5B, CAAP1, CABIN1, CABYR, CAMKMT, CAMLG, CAPN15, CAPS2, CASP10, CATSPER2, CBFA2T2, CBR4, CBX7, CBY1, CC2D1A, CCDC107, CCDC122, CCDC141, CCDC159, CCDC18, CCDC30, CCDC57, CCDC7, CD1D, CD47, CD6, CD72, CDADC1, CDC16, CDC37L1, CDC42BPB, CDC42SE2, CDIN1, CDK5R1, CDKL1, CDYL, CEACAM21, CELSR1, CENATAC, CENPK, CEP112, CEP162, CEP164, CEP192, CEP295, CEP43, CEP57L1, CEP63, CEP68, CEP72, CEP83, CFAP36, CFAP44, CHD1L, CHD3, CHD7, CHD9, CHIT1, CHMP7, CHST11, CKS1B, CLASP2, CLDN12, CLHC1, CLYBL, CMPK2, CMSS1, CMTR2, CNPY3, CNR1, CNTRL, COG1, COL19A1, COMMD10, COQ4, CPSF6, CRAMP1, CREBZF, CROCC, CSPP1, CTBS, CTH, CUL5, CUL9, CYB5R4, DAPP1, DBNL, DCAF1, DCAF16, DCAKD, DENND6A, DERL3, DET1, DEXI, DGKE, DHRS4L2, DHRS7B, DHX16, DIAPH2, DIMT1, DIP2B, DNA2, DNAH1, DNAH11, DNAJC27, DNHD1, DNMBP, DNTTIP1, DOT1L, DPEP2, DPY19L3, DPY19L4, DRAM1, DRAM2, DRC8, DSE, EDEM1, EDEM2, EFCAB13, EFCAB5, EGLN1, EHBP1L1, EHMT1, EIF2AK3, EIF3C, ELAPOR2, ELL3, ELMOD2, EMSY, ENGASE, ENOX2, ENTPD5, EOLA2, EPHA4, EPHB6, EPM2AIP1, EPN2, ERAP1, ERCC8, ERI2, ERMAP, ESF1, ESR2, ETV3, EVI5, EXD2, EXTL2, EYA3, FAHD2A, FAM120C, FAM149B1, FAM177B, FAN1, FARS2, FBRSL1, FBXL14, FBXL4, FBXO34, FBXO41, FBXO42, FBXO46, FBXW8, FCHSD1, FER, FGD2, FGR, FHIP1B, FHIP2B, FHIT, FKTN, FLVCR1, FMO5, FOCAD, FUOM, GALNT7, GAPT, GATAD1, GBF1, GBP5, GCC2, GCNT2, GCSAM, GDPGP1, GEN1, GFOD2, GGCX, GGNBP2, GIGYF1, GMDS, GNPDA2, GOLGA3, GOLGA5, GOLGA8A, GPATCH1, GPATCH3, GPHN, GPR132, GPR137, GPR137B, GRAMD4, GRAPL, GSAP, GSE1, GSN, GTF2IRD2, GUF1, GYPA, H2AC6, H2BC5, H3C4, H4C16, H4C8, HACE1, HEATR5B, HEBP2, HECTD1, HECTD3, HECTD4, HELQ, HEMK1, HERC1, HERC6, HINFP, HIRA, HIVEP2, HMBOX1, HMGCS1, HNRNPF, HSD17B7, HSPA1A, HTRA4, HYOU1, ICA1L, IER2, IFNLR1, IFT122, IGFLR1, IKBKE, IKZF2, IL12RB1, IL4R, IL9R, IMMP2L, INPP5B, INTS4, INVS, IQCB1, IQGAP2, IQSEC1, IRF4, IRGQ, ITGA5, ITIH4, ITSN2, JAK2, KANTR, KATNAL1, KATNIP, KCNH8, KCNQ5, KDM1A, KDM1B, KDM6B, KDM8, KHDRBS2, KIAA0319L, KIF27, KIN, KIZ, KLHDC1, KLHL27, KMT2D, LAX1, LBHD1, LDLRAD4, LEKR1, LHPP, LINS1, LMF2, LPCAT4, LPIN2, LPP, LRRC69, LRRC8B, LSM12, MACC1, MAD1L1, MAGED1, MAML2, MANBA, MAP3K10, MAPK1IP1L, MAPKAPK5, MAST3, MATK, MAU2, MBNL1, MBTD1, MCM4, MDGA1, MEA1, MED21, MEF2D, METTL22, METTL25, METTL2A, MGA, MGAT1, MGMT, MICA, MIDN, MLKL, MOB3B, MORC4, MPZL1, MRE11, MREG, MRM2, MRPL18, MRPS26, MRPS27, MRPS28, MRS2, MSH3, MSTO1, MTARC2, MTERF1, MTFR1, MTMR9, MTOR, MTRES1, MYCBP2, MYCBPAP, MYEF2, MYL5, MYO15B, MYO18A, MZF1, N4BP2L1, N4BP2L2, NAIP, NBEAL1, NBEAL2, NBPF10, NBPF11, NBPF15, NBPF26, NBPF3, NBPF9, NCAPD3, NCAPH2, NDRG2, NDUFAF3, NETO1, NEU3, NFX1, NHLRC3, NIPSNAP3A, NISCH, NKTR, NMNAT3, NMRK1, NOD1, NOL10, NOMO2, NOP9, NR4A1, NSD1, NT5C2, NUP160, NUP42, NUP43, NUP85, OBSCN, OGFRL1, ORC3, OSBPL3, OSGEPL1, OTUD3, OXCT1, OXSM, P2RY10, P4HA1, PACRGL, PAFAH2, PARP11, PATL1, PATL2, PAX5, PCBD2, PCDH9, PCED1B, PCGF5, PCNX1, PCNX2, PCNX3, PDCD11, PDE4D, PDP1, PDSS2, PEAK1, PECR, PER2, PEX14, PEX26, PGAM5, PHACTR4, PHC1, PHC3, PHIP, PHKA2, PHRF1, PHTF1, PIGB, PIGC, PIGL, PITHD1, PITPNM2, PLA2G4C, PLEKHG1, PLK2, PLXNA3, PMS2, PNOC, POGK, POLR1C, POLR2M, POM121, POMT2, POU6F1, PPARA, PPIL3, PPP1R12B, PPP1R21, PPP1R3E, PPP3CA, PPP3CC, PRAG1, PRDM11, PRIMPOL, PRKAG2, PRKD3, PRKDC, PRMT3, PRMT7, PRMT9, PRPF18, PRPF38B, PRPF40B, PRR3, PRRC2B, PRRC2C, PSKH1, PSPH, PTDSS2, PTPRA, PTRH2, PUM1, PUM2, PWWP2A, PYROXD2, QRSL1, QSOX2, R3HCC1L, RAB11FIP3, RAB43, RABL2A, RAD54L2, RAI1, RALGAPA1, RALGPS1, RANBP10, RARS2, RASGRP3, RBL1, RBM26, RBM38, RBM4, RBM48, RBMS1, RBSN, RER1, RETSAT, REV1, RHBDD1, RIC3, RIMKLB, RINT1, RIOK2, RNASEH1, RNF185, RNF215, RNF216, RNF38, RNF44, RPGRIP1L, RPP38, RPRD1B, RRAGB, RTCA, RTEL1, RUFY1, RWDD4, SAAL1, SAMD12, SAMD4A, SAMD4B, SAMD8, SAMD9L, SCAI, SCLT1, SCMH1, SCML4, SCN3A, SCYL3, SEC16A, SEC22C, SEC61A2, SELENOI, SELENOO, SERINC5, SERTAD3, SETD4, SFXN2, SGSM2, SH2B2, SH3TC1, SLC10A7, SLC12A2, SLC20A2, SLC23A2, SLC25A44, SLC25A53, SLC27A5, SLC35E3, SLC35H1, SLC36A4, SLC37A1, SLC38A11, SLC68A1, SLC6A16, SLC9A7, SLC9A8, SLC9B1, SLF2, SLFN12L, SLMAP, SMC2, SMC5, SMG6, SMG9, SMIM14, SMIM20, SMIM8, SMNDC1, SMPD2, SMYD4, SNN, SNX24, SNX30, SP2, SPAG9, SPAST, SPATA17, SPATA6L, SPG7, SPIN2B, SPNS1, SRBD1, SRD5A1, SRGAP2B, SRP9, STARD4, STARD9, STEAP1B, STK11, STK3, STK36, STK38, STK39, STYXL1, SUPT3H, SUSD3, SYN3, TAB3, TAF5L, TANC2, TARBP1, TARS3, TASOR2, TBC1D19, TBC1D2B, TBC1D32, TBC1D3B, TBC1D8, TBCD, TCEANC, TCF20, TCIRG1, TCTN3, TDRD3, TEC, TESK2, TET3, TEX35, TFDP1, TFE3, TGDS, THRAP3, THUMPD3, TIAM2, TIGD7, TIMM44, TIMMDC1, TLE1, TM2D1, TMA16, TMCC1, TMCO6, TMEM128, TMEM141, TMEM143, TMEM183A, TMEM209, TMEM260, TMEM268, TMEM38B, TMEM39B, TMEM41A, TMEM59, TMEM71, TMTC4, TNFAIP3, TNFRSF13B, TNFSF4, TNRC18, TNRC6C, TOPORS, TOR1AIP2, TPP2, TPST1, TRABD, TRABD2A, TRAK2, TRAPPC11, TRAPPC9, TRIB2, TRIM52, TRMT2B, TRRAP, TSC1, TSPAN14, TSPAN32, TTC12, TTC13, TTC21B, TTC32, TTC38, TTF1, TTL, TTN, TUBB6, TUBGCP6, TULP4, UBE2D4, UBFD1, UBQLN4, UCKL1, UFM1, UHRF2, ULK4, UNC45A, UPF3A, URGCP, USP12, USP24, USP25, USP40, USP53, USP9X, UTP6, VAPB, VGLL4, VILL, VMA12, VPS13D, VPS26B, VPS33B, VPS45, VRK2, VSIG10, WAPL, WDFY4, WDR19, WDR27, WDR37, WDR89, WHAMM, WWOX, WWP1, XKR6, XPNPEP3, YARS2, YEATS2, YIPF1, ZAP70, ZBP1, ZBTB18, ZBTB20, ZBTB24, ZBTB25, ZBTB26, ZBTB35, ZBTB6, ZC3H12A, ZC3H13, ZCCHC18, ZCCHC7, ZDHHC21, ZDHHC23, ZDHHC24, ZEB1, ZFAND4, ZFP30, ZFP62, ZFP91, ZFTRAF1, ZGRF1, ZHX2, ZKSCAN1, ZKSCAN7, ZMYM5, ZNF184, ZNF189, ZNF202, ZNF23, ZNF235, ZNF250, ZNF26, ZNF266, ZNF274, ZNF283, ZNF304, ZNF320, ZNF329, ZNF335, ZNF397, ZNF431, ZNF439, ZNF44, ZNF445, ZNF45, ZNF470, ZNF471, ZNF484, ZNF502, ZNF514, ZNF516, ZNF518A, ZNF518B, ZNF519, ZNF532, ZNF552, ZNF559-ZNF177, ZNF566, ZNF580, ZNF581, ZNF586, ZNF587, ZNF589, ZNF592, ZNF600, ZNF611, ZNF623, ZNF644, ZNF664, ZNF678, ZNF680, ZNF682, ZNF724, ZNF726, ZNF746, ZNF749, ZNF761, ZNF765, ZNF773, ZNF776, ZNF783, ZNF793, ZNF83, ZNF831, ZNF85, ZNF852, ZNF90, ZNHIT6, ZRANB1, ZRANB3, ZRSR2, ZSCAN16, ZSCAN25, ZSCAN29, ZW10
Column: Table_2.xlsx-tNBC_A-gene_name

Paper: PMC9806119 (part 1 of 4)
